Paper: PMC9264685
Source: Rummagene, which extracts columns of genes from supplementary tables. Genes are given as human symbols even where the study used another organism, and not in the table's order.

Column: 12863_2022_1047_MOESM1_ESM.xlsx-Table_S1-Unnamed_4
Caption: After low-level processing of 24 EMP2-treated samples and control samples (Fig. **1**)  Additional file 1
Genes (92): AURKC, PGAM4, NOXA1, NAPEPLD, CDC45, HSP90B1, GNG3, RPS6KL1, AEBP1, SLC7A9, SACK1A, CUEDC1, FCMR, CATSPERH, PTTG2, ANK1, ZNF837, CHRNA3, EIF4EBP3, DHX58, ATF7IP2, HIBCH, FBXO36, CYP1B1, CCDC71L, MARVELD2, NAALAD2, EIF3CL, FKBP5, OR2W3, CORO6, NAALADL1, ADA2, PIGZ, CCNE2, HSPA5, RNF126, CMPK2, QTGAL, PLXNA4, FSIP2, PLA2G5, ZNG1F, NOMO1, PPFIA2, POTEJ, ICOSLG, E2F2, AP3B2, C10orf143, PINLYP, ODAD3, KRT33B, CD4, KDM4D, LYRM9, BEAN1, PRICKLE4, SLC38A3, POLE2, CBS, TFRC, DRAXIN, GLIS1, PDIA4, AHSA1, HELLS, TMEM129, HYOU1, TXNRD3, ANKZF1, DSC1, RIMKLA, TRIM36, PKMYT1, BCO2, C1RL, NPR1, MANF, SRGAP2B, H4C5, GRIN3A, PAQR6, MYOM3, BRIP1, HNRNPCL1, TRIM5, ATPSCKMT, SLC22A15, C17orf113, PEX39, PARN

Column: 12863_2022_1047_MOESM1_ESM.xlsx-Table_S1-Unnamed_7
Caption: After low-level processing of 24 EMP2-treated samples and control samples (Fig. **1**)  Additional file 1
Genes (52): ST3GAL5, TSPAN18, CHRNA3, RAB37, ZNF410, HES2, RAET1G, SYTL1, SULT1A2, ALDH1L2, BAIAP3, CFAP99, ANGPT1, MYLK3, SLC7A9, IL2RB, POTEJ, NME9, GDF15, PLIN4, MAGED4, C8orf76, AQP3, RCN3, SIX1, ERMN, GARIN2, ANGPT2, MBOAT7, CC2D2B, YTHDC1, CCL20, PROX2, BBOX1, H1-2, PGCKA1, MDC1, TMC6, RGPD3, ZNF296, PLP1, KAZALD1, PDGFA, ASS1, CYP39A1, CBS, ADA2, ADAMTS18, ALPP, NECTIN4, BANK1, CCDC170

Column: 12863_2022_1047_MOESM1_ESM.xlsx-Table_S1-Unnamed_10
Caption: After low-level processing of 24 EMP2-treated samples and control samples (Fig. **1**)  Additional file 1
Genes (92): AHSA1, HSPA4L, TXNRD3, PLP1, ACVR1C, POTEJ, SPDYE6, CD160, ZNG1F, HSPA5, GNG3, KCNIP2, ATF7IP2, PDIA4, CMPK2, ANK1, PCK2, ODAD3, HYOU1, MANF, RIMKLA, CA9, TRIM5, CCDC102B, LYRM9, AEBP1, IGFBP3, SDF2L1, ALPK3, CLYBL, PLXNA4, CRYBG2, MCF2L, SLC39A14, RAB9B, CBS, ASB5, FKBP5, C19orf38, CFAP96, AMPD3, SRSF5, CCDC192, TSPAN32, CATSPERH, PRDM6, ZC2HC1C, RNF126, HIBCH, CHRNA5, SLC22A15, MGST2, LZTS3, TIMM23B, SDK2, FBXL22, ERMN, NAALAD2, ALKBH3, MYOM3, CD4, C10orf143, ANKZF1, SACK1A, CCL2, ASPN, CHRNA3, LRRC15, FBXO36, ADA2, DKK1, GPRIN3, CFAP57, CCNH, CCDC71L, TFRC, ESRRG, FGFBP3, RFXAP, DDX60, LRRC46, C4A, PTPRZ1, BCO2, GPR35, CDK2AP2, LOC110384692, EIF3CL, CPXM2, LRRC4C, SCART1, RCN3

Column: 12863_2022_1047_MOESM1_ESM.xlsx-Table_S1-Unnamed_13
Caption: After low-level processing of 24 EMP2-treated samples and control samples (Fig. **1**)  Additional file 1
Genes (230): ARHGEF2, ARSI, LRP2BP, ALPK2, SLIT1, COL9A2, SYN2, ITGA2, ADGRF3, TGM1, OLFML2B, CENPF, ITPR1, HES4, CMTM1, SLX4IP, ACVR1C, TREM1, SCAND3, RPL36A, LMOD1, TRERF1, GTF2IRD2B, PDF, DNAJC3, CCDC13, A1BG, AGAP1, PLOD3, ACRBP, C8orf82, CITED4, TRIM67, SHBG, CDK2AP2, CDNF, NDRG1, IL7R, ABI3BP, LMO1, TMEM160, MRGPRF, CCNG2, DYNC1H1, LRRC73, ALDH1A1, SLCO1A2, RGS7BP, MT1G, MLKL, PTGIS, DCHS1, YTHDC1, NIPAL4, ARMC10, MYOZ1, HBA2, P4HA1, SLC5A3, ASPNAT, HSP90B1, PAG1, TEC, MANF, LRP1, MT1E, CDC25A, CYP26B1, NDST2, PNPLA2, ALAS2, AHNAK2, FGD6, SYDE2, FBXO48, MNMIP1, LMAN2L, ICA1, HSPA5, SCX, ERLN, SNX33, CARNS1, HLA-F, SPHK1, MAP2K6, P4HA2, TMC3, RNF126, EPHB3, KMT2A, TMCC3, CYTIP, MLANA, FAT4, PFKFB4, ZC3H12B, GPS2, RHEBL1, RAG1, ASPA, EPHA4, INSIG2, GPM6B, DUSP2, SEL1L, VAT1L, C1orf50, VLDLR, TMEM238, REP15, CCL26, FJX1, DDIT4, PCDHGC4, SBK2, XRRA1, EDNRB, CHST2, GSE1, FLNB, SLC23A1, MNDA, ERBB4, SLC35F1, MPP4, KRT6A, HSPB1, KRT5, HPS3, PRR18, ZBTB20, SCN3A, DISP2, AHNAK, PLEKHF1, NFIL3, EPHB1, NICOL1, GCSH, GFRA2, ZNF837, SRRM4, LOC102723996, GRB14, CAMK2A, ACVR2B, CSRNP3, ANKZF1, VAV1, SULT1B1, ERMN, CXCR4, KRT10, C1orf198, KMT2D, ETS2, PDXP, CCDC92, WDR38, PODXL, TMEM37, DEPP1, SIRPB1, CFAP20DC, CRK, CSF3R, MAP1A, ID4, RNF213, ALKAL2, EGR2, PARN, SLC47A1, ISM2, CKLF, GJD3, CNTF, DSG3, GXYLT2, SLC9A1, PLOD2, PNLDC1, ANKRD1, FUT2, LAD1, TEX14, UBR4, ADORA2A, BDKRB1, NEDD4L, JPH2, TRIM73, RAB26, SRXN1, ADCY7, MOB3B, SERPINH1, DEDD2, GPR62, SLC22A1, SEMA4B, ITGAD, ZBED8, FGF18, CDCA2, TNRC6B, YPEL4, TMEM255B, HYOU1, SLC2A5, ARAP2, EHD2, TMEM79, APAF1, HSP90AA1, STARD9, ADAMTS1, ENO2, PDIA4, AHSA1, CCN2, BANP, THAP2, PRR5, FMNL2, ANK1, SHC4, WNT2B, PTCH1

Column: 12863_2022_1047_MOESM1_ESM.xlsx-Table_S1-Unnamed_16
Caption: After low-level processing of 24 EMP2-treated samples and control samples (Fig. **1**)  Additional file 1
Genes (79): FLT3LG, MTUS1, SRXN1, TSPAN7, TMEM238, ADAMTS16, RPP25, TGM1, ADGRF3, KCNG2, PALM2AKAP2, DUSP9, PIANP, CCDC92, PHYHIP, RAB6B, S100A4, SNCG, SMAD6, WNT7B, RAET1E, PGF, CYP26A1, PAPPA, YTHDC1, RHOV, APOL3, TMC8, RPS9, MMP21, GPS2, MFNG, ODAD1, MEI1, IPO4, ID4, TNFSF15, IVL, EGF, SCX, GRIN2D, CYTH4, PDE2A, CSF3R, TRIM67, DUSP2, C1QTNF12, H2BC4, MNDA, POPDC2, SPTBN2, MYOZ1, KCNE5, TSPAN18, ZCWPW2, KCND2, NYAP1, TMEM171, CARS1, MBOAT7, SNX10, PLAT, LAMC2, PLBD1, PRR18, KNL1, ADM2, CCDC13, HBA2, ALAS2, HSD11B1, INTS3, TRIM73, DSC1, IGF2BP1, A1BG, KIF6, POU2F2, CCL26

Column: 12863_2022_1047_MOESM1_ESM.xlsx-Table_S1-Unnamed_19
Caption: After low-level processing of 24 EMP2-treated samples and control samples (Fig. **1**)  Additional file 1
Genes (204): MAMDC2, LSP1, RRAS2, SLC22A1, AHSA1, PBLD, KCNJ5, IRF2BP2, CAMK2A, WFDC3, BDKRB1, ANXA13, TCAF2, FBLL1, RENBP, SULT1B1, TMEM221, PIH1D2, SNX33, ACCS, CHD5, RNF126, DDIT4, ENC1, GMNC, MLKL, ARAP2, SSX2IP, ROR1, PLOD2, C18orf54, COL9A2, CDKL5, LMOD1, DNASE1L2, C1orf198, SLC5A3, FAM86B1, LRRC1, PAG1, NEDD4L, CXCR4, CARS1, CDCA2, ZHX2, SEL1L, KMT2A, MFRP, DNAJC3, CLEC18A, INTS6L, APAF1, FJX1, LRTM3, ADORA2A, HIF1A, RGS7BP, FMNL2, NFIL3, HYOU1, CCNG2, FUT2, TRIM67, INKA1, ADAMTS9, TRIML2, IL13RA2, TPD52L1, ERBB4, EGR2, AK4, SHC4, CTNNA2, ELAVL2, ALDH1A1, OMG, TMEM37, LAG3, ZNF395, TACC2, ZCCHC2, IL7R, MT1G, ASPA, INSIG2, SCX, P4HA2, ADAMTS5, MYOZ1, MDGA2, ARSI, P4HA1, ERO1A, PHF21A, ANKRD1, KCND2, SLC47A1, ALKAL2, ERLN, MANF, SRRM4, PFKFB4, DCT, ZBED8, WNT2B, FABP3, ACVR2B, HSP90B1, ALPK2, LRRC37B, KIF17, SLC25A42, NYAP2, TREM1, CARNS1, FAM78B, TGM1, PTCH1, KATNAL2, PDE1A, CHST2, TFPI2, PDIA4, RAPGEF4, TGFB2, CDK2AP2, PCDHGA7, DEPP1, EPHB3, THAP2, SEMA4B, FBXL13, SDF2L1, MAP1A, ANXA3, CMTM1, SLCO1A2, ID4, ITPR1, IGSF5, GXYLT2, ZNF837, YTHDC1, AGAP1, WNK4, IPMK, REC8, ENKUR, TBXA2R, MMP1, MRGPRF, ARHGEF37, MYL1, LRRC73, EEIG1, PLAG1, CCN2, PTGIS, POLE2, ZFP14, PRR18, DUSP2, CNTF, MT1X, DYNC1H1, ALG1L2, SERPINH1, MYH15, NAV1, TMC3, NXNL2, RBPJ, JAM2, TMEM79, TG, RNF213, PACSIN1, NDRG1, SLC25A13, ALKBH3, PYROXD1, ZBTB20, KLHL3, PPM1K, HSPA5, TRERF1, STX11, TNRC6B, TANC2, GFRA2, ENO2, GBE1, EHD2, ARRDC3, GDPD1, ISM2, ADCY7, BACH1, PNLDC1, AMTN, MYBPHL, HPS3, MNMIP1, CUBN

Column: 12863_2022_1047_MOESM1_ESM.xlsx-Table_S2-Unnamed_1
Caption: After low-level processing of 24 EMP2-treated samples and control samples (Fig. **1**)  Additional file 1
Genes (1394): NR2F1, SLC38A5, PXK, FZD4, TIE1, MARK3, ETV4, HMGB2, DGKZ, PRDM16, HOMER1, ZSCAN5A, KHDRBS1, CLDN11, CEBPZ, RGS9, SLC17A5, ENPP5, RASD2, ZC3H18, PTGER2, ITM2B, FNDC1, LYNX1, MEIS3, RHOB, TSPAN14, SYT14, RCOR1, PLA2R1, RAB38, TGFBR1, GPRC5B, GDF5, LAMP1, LDLR, NLN, TNFRSF21, CDK5R1, ZNF385B, HINT1, ZNF850, CDAN1, SMARCA5, ADGRG1, ERCC6, CCNE1, SLC41A1, LEPR, SEMA4C, DDR2, PALM, MCAM, ANKRD13A, FST, CAMK2A, TGM2, ANXA4, XRCC5, MIEN1, RUVBL1, GRIK4, ELF4, ENPP1, AKTIP, SLC38A1, GSTM1, VPS28, ERRFI1, C6orf89, GLIS3, PHF2, CAP2, NRP1, PAQR8, ZNF217, MARK2, ZDHHC15, CD55, TRIP13, LMBRD1, TSPAN2, GLMP, KLF4, B4GALNT1, RAC3, ATP5F1B, TSPAN1, JMJD1C, KCNS3, EPB41L3, NR2C1, RGMB, HES1, CLDN2, SLC6A9, GPD1L, ANKZF1, PLSCR4, PHLDB2, ANO6, ZNF365, RARB, PIEZO2, SNAP29, SERTAD2, CNBP, BDKRB1, XPR1, ZMIZ2, ZBED3, RECK, RTF1, SEZ6L2, IRF6, TRABD2B, TCEA2, ZNF7, BEST1, ARSA, ADD1, ZNF354C, ADRA2C, SLC47A1, BNC2, TAF2, DAGLB, AFF3, SUZ12, PALS1, PAX8, MLLT3, E4F1, EMP2, BMP2, GOLPH3, NONO, UHRF1, PREB, PCDHGA12, APOE, FZD7, MED1, TBX3, CAMK4, ZMYM3, ENY2, ADCY3, CD70, ZNF518B, PARM1, PRDM4, KLF9, GDF6, ZNHIT6, PHKA2, THOC1, SLC16A5, NPC1, CEBPA, MAP3K1, APLP2, GRK5, ZCCHC10, SEC14L2, HEXIM1, ADGRG6, ZNF853, URI1, XPC, MEIS2, ADCY2, ATP1B1, SSBP3, PUF60, ZHX2, TFAM, MCMBP, MAFA, SFPQ, SLC36A1, RGS7BP, XRCC6, ATF5, RASL10B, IRF2BP2, NR6A1, SLC40A1, LSR, EVA1A, ZNF845, NPTXR, RP2, RHOA, DMPK, MRGBP, FKRP, ITPR1, SMARCD3, FHIT, DNAJC5, RALA, RPL6, ITGB3, RFXANK, RELB, SH3D19, SPINT1, MAP2K3, RXRA, SLC16A4, BCL6, VAV2, NAA16, SMAD2, SHANK2, FZD2, UPK3B, RIMS1, ZNF605, S1PR5, YES1, THAP7, FUBP1, CHAF1B, CDC50A, MEF2C, SNAPC2, VSTM4, FNBP1L, EPHA3, PHLPP1, AHR, ITGAV, KCNK2, RYR2, TNFRSF11A, NT5E, STK36, ZNF266, STXBP2, ZNF800, JMJD6, ZNF575, ATP6V1B2, RBPJ, BMP3, SLC2A9, STAG2, MICALL2, GDNF, SLC52A2, PPP2CA, TPCN2, SEMA6C, IL4R, NHERF2, TSC22D2, ORC2, CDCP1, FZD5, HBP1, ENOX2, TCF25, CORO1C, KCNQ3, ARHGAP22, PLXNB2, ZNF608, WNK2, TLE4, IL17RB, MIER2, RAX, PIR, WTIP, THSD7A, TCERG1, GRB2, GRM1, MTFR1, CDH10, GRIK5, PLXDC2, SUV39H2, RPL7, PHF5A, TLCD1, PLRG1, IQGAP1, RGS11, KDR, LSP1, PPRC1, PRKG1, ZNF346, ANXA7, SRFBP1, AHCYL1, IGDCC4, SLC3A2, SLIRP, TWIST1, CROCC, PFDN1, ARF6, CFL1, IL17RC, BTF3, IFITM3, VAPA, LEF1, NFIA, SP2, CBFB, ELF1, FRY, NKX3-2, PDGFC, ZNF747, ZBTB35, RRP8, OAS3, FOXK2, WDR77, IL20RB, NECAP2, AKAP7, SUPT3H, TES, SIGIRR, VAMP2, CYBA, IL17RD, DEAF1, ZFYVE19, ID4, SCN3B, CPM, ATP11B, CLCN3, COL13A1, IDE, FIZ1, ARID3A, GNA11, APBB2, MOV10, ZNF787, KCNH5, LANCL2, AXL, ZNF35, RAB26, SAP30, NR1H2, TERF2, SHC1, PTPN2, MTUS1, EBF4, KIRREL1, HDAC9, ITGA4, PDGFRB, SRSF2, TSHZ3, THEM4, CLIP3, PPP3R1, ZNF521, ZNF606, RUVBL2, BCL2, WNT5A, NIPA1, ZNF689, CRYM, ADGRL1, FNIP2, MLX, ABTB1, KCNAB2, HSF2, SERTAD3, RPS14, FMN2, SLAMF7, SLC22A5, ARF4, ZMYND11, PLCE1, EID1, CACNB2, SLTM, NIPA2, RCBTB1, MME, THRB, BTAF1, ERF, SCNN1A, KEAP1, GPR161, MSX2, RAD54L2, CD109, VGLL3, ATP5F1A, NPAS2, ZC3H8, MVB12B, STK17B, RHOD, ZNF641, ZNF195, ZFP82, BMP6, MITF, GNG2, MMP14, SIM2, TAF1B, CACNA1D, SLC9A6, TEAD3, CD274, GPM6A, ATXN10, TUB, SNAPC4, MYOCD, INSR, MMP19, ZDHHC18, CALM1, CNKSR2, SVIL, RAB23, TAPBPL, ZSCAN26, TGFA, C1QTNF5, CDH11, SLC23A2, DMD, CNNM1, NRSN2, PPP1R8, RNF4, ITGB4, BSG, NBEA, AMIGO2, VEPH1, PFDN5, TRIM28, SLC22A17, SLC19A1, PAK1IP1, POLR3K, ESD, MCM7, ATP11C, CD99L2, KLF8, FEN1, DOK7, PTPRR, DDX54, MAP7, NEDD4, SLC39A6, SNCA, CIAO1, ZFAND2A, BATF2, MFAP3L, PLXNA1, ADIPOR2, NACC1, SLC20A1, EMP1, CDK14, STRAP, GNG12, ASIC2, REPS1, CYTH3, ATP8B3, ZNF558, GABRB3, ANK3, GPNMB, E2F4, SIRT1, SYT12, FBXO45, STAT3, VPS4A, LRP5, EFNA2, FZD8, ZNF76, ZNRF3, MBD2, IRF3, FLNA, YEATS2, PDPN, CALM2, PSD3, ACSL1, CNTN3, C2CD5, RHOJ, PLGRKT, DEK, SPTBN2, ELP2, F2R, TEAD1, ITCH, NKX3-1, TGOLN2, ZHX1, FOXA1, MINPP1, NTM, PDLIM5, MNAT1, LIG4, ZNF276, BBS7, EBAG9, DAG1, ARID5B, ADAM23, PTGES2, SLC7A1, PRDM1, SCAMP5, ENAH, ZNF174, PHB2, SAP30BP, NUFIP1, ARHGEF11, ALDH3B1, ARL13B, FOXS1, BICD2, SMAD6, MAF, BCL3, TLR6, HMGCS1, LMBR1L, TM7SF3, MR1, EFNB2, E2F1, MYOF, MLXIP, MMP2, ASXL2, TDG, CEBPG, SUB1, ZCCHC24, SQSTM1, MRAS, LMCD1, ZDHHC4, DSC2, ZNRF2, OXTR, ATP7B, NPTN, GPC6, CDC42EP4, PDCD1LG2, SHROOM2, ESYT1, ELK3, STIM1, PRKAR2A, CCNL2, NEGR1, SNTB1, ARFGAP2, FHL2, CPNE7, GBX2, SYT11, CTNND2, SCAND1, SORBS2, CRCP, ZNF407, TP53, HEY1, PALLD, PRSS12, GPR176, EPN1, UBE2I, PAQR7, CDC42, AP2M1, MED27, NETO2, LRBA, CHD3, SLC9A1, DSC1, HNRNPAB, SLC7A6, SNAP91, MMP16, CDH2, UNC5A, SCN5A, CSPG5, DBN1, KCTD8, NFKBIZ, WDR6, SUMO1, RELT, PRMT5, PIK3CD, CTTN, SERTAD1, TCAF2, PPL, ANKRD13B, ZSCAN25, AFAP1L2, NFATC4, NMT1, F2RL2, IL6R, GMEB2, NAA15, SPG11, TRERF1, ZNF263, HEPH, ELF3, RASA1, RAC1, ERBB4, NALCN, DENND4C, BCLAF1, LRRC8A, ZNF429, PAM, CAP1, CMKLR1, HELLS, IRAK2, STK10, HEG1, CAV1, VMP1, RAB5A, SLC26A7, SLCO1B3, DNAJB4, CREB3L1, RAB3B, CBR1, G3BP1, PHKB, UCHL1, TCF4, CXCR4, SRF, MYO1C, TFRC, CDC42EP1, WWP1, MRPL28, NCOA4, LRRC8B, APLP1, PIP5K1A, NOLC1, TEF, ZNF345, ZC3H12B, ZFP3, PARVA, ARRDC1, SLCO4A1, SOD2, GNAS, SLC4A3, FUBP3, ADNP, TMPO, MAGI3, NTRK3, EMB, SGCB, NMI, EGF, PAWR, KATNB1, KCTD16, TAF5L, PAXBP1, SPRY2, PTK2B, TPCN1, P2RY6, ELF2, EEF1A1, CNOT12, HDAC7, STEAP1, SNX4, JPH2, TSC22D3, FZD6, MAML1, OTX2, RRAS2, RGS19, GNAO1, PRRX1, CNIH3, APBB1, FOXO6, SLC39A14, PLCG2, ADCY9, RGS17, SREBF2, ADTRP, MTA2, ATF7, FOXF2, GLI2, TSPAN15, UBP1, EHMT1, MAFK, NEO1, DLG3, PPARG, SLC29A4, STAP2, BAIAP2L1, SSBP2, SSRP1, TFAP2A, MYBL1, PER3, NPBWR1, SHB, CDK12, LIFR, ZBTB24, MILR1, GNG11, LYPD3, SGCD, PERP, C1QBP, PRKD1, ARHGAP32, USP14, AMIGO1, RELL2, ACOX1, SRC, KDM1A, TRPC4, GPC3, ZFP14, POFUT1, ENG, CNOT1, TMX1, EZR, SRP72, GLRB, ARF5, BMPR1A, ZNF32, CAMKK2, INPP5E, ZNF746, SEPHS1, DMTN, ZNF583, LRCH4, DEDD, HLF, LIN7C, ESF1, ZFP91, MAL2, PARVB, SLC12A9, ARHGAP10, PLXND1, GEM, ARHGAP1, SIPA1, ZNF639, CCNC, LGR4, TCF7L1, DDX5, EVA1C, ADRM1, TFB2M, PI4KA, PRKAR2B, LPAR1, EPHA2, NFYA, MSX1, PCGF1, ZNF551, CRYL1, TRAF7, RASSF3, NUBP1, COG3, TMEM25, HSPA5, ATP2B2, RFX5, ARL4D, CLSTN2, CDIPT, LMO4, ZNF536, CCDC85B, FAP, OR51E2, LIPH, TRAPPC4, SUCLG2, ANTXR1, NFE2L3, MEIS1, SNAPC5, TGFB1I1, TTYH3, PDE2A, NPR2, SMARCA4, TMED1, PURB, PACSIN3, HAT1, SSPN, ANKRD11, TCIRG1, PTPN1, FARP1, CSF1R, MRPL12, ZNFX1, PAK1, SPINT2, FLAD1, SATB2, TFAP4, ARRDC3, BAMBI, ZFP30, HBEGF, MBD3, PTPRF, SYT17, LRRC7, CHP1, AHCTF1, ZSCAN29, HMGN5, SLC7A5, ZNF507, ABCA7, ADORA1, ZCCHC2, BAIAP2, RBBP7, FRS2, HYAL2, TAF7, ADORA2B, DKK1, POU3F2, ZNF287, EXOC1, ZNF207, VPS25, GRID1, PKP4, TLE3, S100A16, CERS5, SYTL5, PCGF6, PCDH18, CBX5, COPB1, RNF6, ICAM1, GATAD2A, SMO, PTPN4, FMNL3, HDAC4, ATP9B, SORT1, GPSM1, ECE1, RTN4RL2, CELSR3, NACC2, ATP6V0A2, SMAD7, MYH10, ADGRE5, PPARD, TSPAN9, LYPD6B, ITM2C, PANX2, UPF3A, LRRK2, NUP62, STOML2, DBNL, JPH1, PLD2, GOT2, BCAM, ERCC2, ILF3, ATP9A, LAMP2, ARL4A, PSMC3, TEAD2, ING5, ALK, CNOT7, KLF16, SIRT7, FGFR3, EFNA5, PDCD10, NR3C2, TNFSF9, TIAL1, DISC1, GPR173, ASPSCR1, GTF2IRD1, GPR135, DIS3L, XRN2, RAB17, SMARCD1, CHD1, DAB2, EHD1, MAP3K7, LRRC4B, GTF2H5, STRN3, EVC, POPDC1, CPNE3, MRGPRX3, EPHA5, BEST3, SLC35G1, RIPK1, ABCB5, NISCH, TMEM97, SIX4, FSCN1, KAT6A, SMAD4, CADM1, ZDHHC2, PKD2, INPPL1, NELFCD, ADAM17, EGR1, CYTH1, SLC16A2, CORO1B, EPB41L5, KLF10, ANXA5, NAE1, TRAK1, SLC61A1, SLC29A1, SLC30A3, PI4K2A, INHBA, PRKAR1A, CDH13, TOX2, EDNRA, RAB22A, LRP4, TNS2, TLE2, RNPEP, FPR3, JADE1, MC1R, AIF1L, ZNF354A, KHDRBS3, HDAC1, HFE, SAMHD1, STOM, GNB5, ADAM9, SFRP1, CHMP2B, TESC, ERBB2, CTBP1, CPNE2, AKT2, MYO10, ZNHIT2, MYRF, KLF7, ZFP41, CCDC78, TTC8, ZC3H7A, VASP, PIK3AP1, SH2D5, DRAP1, CDH4, STAT1, HABP4, SLC12A2, BDKRB2, CSNK1D, ABCC1, VCL, S100A6, PIK3R1, VPS36, EHBP1, ZNF664, PICALM, RBBP8, TCF7, CALCOCO1, PRKAR1B, SPHK1, KCNE3, CD63, NFIX, TNFRSF19, GFRA1, ADD2, DNM1, PTPRJ, SLC39A8, MDM2, SNX9, PLCL1, SAFB2, CDH17, PSPC1, WWC1, SLC29A2, ZNF496, ZNF518A, NFKBIB, HDAC3, LIMA1, ETV5, BHLHE40, SCN3A, MBP, GJA1, RHBDF2, MNX1, PIAS1, MYO1B, SCN9A, GPRC5C, PLAUR, NFASC, PRMT6, SNX18, UBL3, NRAS, TIGD2, TSG101, BLVRB, IFNAR1, KCNB1, RAP1B, SNTA1, ZNF146, ZDBF2, TLR4, ZC3H3, ZNF121, COMMD7, ECD, UBE2N, TFCP2, MST1R, USP22, AKNA, POLR3F, ILF2, DACH1, HDAC2, DAPK1, CCT3, HNRNPDL, FERMT1, PAX6, P2RY1, ANP32A, CEACAM1, CTCF, PPP1CA, ZC3H15, SRI, WIZ, SPIRE2, CUX1, MED29, NET1, ZIC2, L3MBTL2, NRG1, PNRC1, SYMPK, HOMER2, CLDN1, BACE1, SCX, SLC7A8, ZFP28, ARRDC4, NFKBIA, UBQLN1, MRPL42, SNX5, ZNF574, APEX1, TSPAN5, TOP2B, PPARA, MDH2, NOX4, CD47, PA2G4, PSMA4, SIGMAR1, APBA1, CDC42EP3, JAG1, F3, MDFIC, CCNH, EEF2, CCNL1, RFTN1, ITPRIP, ZNF438, ONECUT2, TFR2, ZKSCAN2, PTK7, SUPT16H, RAB35, MAPRE3, ZBED4, ID2, HDAC5, SMARCD2, CHAMP1, SYNPO, SMARCE1, MGA, SLC30A9, HELZ2, EPS8, ID1, FOXN3, MED28, TIAM1, ROCK2, TNFSF12, ITGB1, GLI3, RORA, TRIM25, PDE9A, GNG7, CHD1L, HCN2, GJC1, SDF4, CNTN1, SLC1A5, TP63, NF2, PIK3C2A, PDE4D, RPL7L1, EID2, KLF11, ZNF473, RAB33A, PPP6R3, CNP, PTPRA, SORBS3, LCP1, CAMK2N1, ZMYND19, ACTN1, NPAT, VSIG1, JUP, GPR153, ACTL6A, ABCG2, ABI1, IFITM10, LZTS1, SLC41A2, TRPV2, CHD7, KCTD12, FLT3, GPR143, GCFC2, SULF1, ZNF598, ZEB2, CLIC6, ZNF827, CA2, HDAC6, ZFAND3, GNG4, NTNG1, RUNX2, PPIP5K1, ZNF12, TBC1D10A, SLC6A6, CEMIP, FAM168B, GAS7, CLMP, ATP2B4, CUL5, FOXL1, AKAP12, BFSP1, CDK9, SSTR1, PREX1, ADGRL3, EWSR1, ABCA3, AEBP2, NGFR, ATAD1, PLAGL2, SCAI, PICK1, GCA, FCGRT, IRS1, MCC, SLC13A3, MAST1, ASH2L, LZTR1, DGKG, F2RL1, ZBTB7B, PARD6G, PLIN2, FOXQ1, SRA1, EIF2B1, ANO9, HSF1, ZNF628, CLSTN3, EPS15, E2F6, STRA6, FERMT2, ELP3, MSL3, GHR, CRYAB, MYH9, RASGRF2, CRY1, PHF19, ZNF382, ZDHHC5, ZBTB38, ANXA3, SNAPC1, ATP6V1C1, ZNF25, PSMC5, EHD4, EPS8L2, SGK1, SLC38A2, MGRN1, SULF2, MAGI1, MAGED1, RAB40B, ZFAND2B, DNTTIP2, TULP3, KMT2B, MYADM, ZNF830, SATB1, RDX, GNAI1, GABPB1, ARNT2, E2F3, SLC31A1, JAM3, TGFBRAP1, GRIK2, RFFL, PBX3, ANKRD1, MXI1, TPBG, ATP8B1, MYBBP1A, CDV3, ANO10, DDX20, PPIE, KCNMA1, STAU1, PNPLA2, GPR63, RAB9A, SFMBT1, KLHL31, ZNF597, SLC11A2, SF1, SRSF8, TRIP6, BAZ1A, MAP4K2, DIRAS1, USP16, SLC8A1, NKAIN2, NUP35, LRPAP1, ZNF444, SNCG

Column: 12863_2022_1047_MOESM1_ESM.xlsx-Table_S3-Unnamed_1
Caption: After low-level processing of 24 EMP2-treated samples and control samples (Fig. **1**)  Additional file 1
Genes (14): ASS1, ST3GAL5, SYTL1, ALDH1L2, ANGPT1, KAZALD1, ZNF296, BBOX1, PDGFA, TSPAN18, H1-2, BAIAP3, RAB37, GDF15

Column: 12863_2022_1047_MOESM1_ESM.xlsx-Table_S3-Unnamed_2
Caption: After low-level processing of 24 EMP2-treated samples and control samples (Fig. **1**)  Additional file 1
Genes (208): NR2F1, GALNT6, INTS11, PDE10A, IGFBP6, SCNN1A, SORBS3, PSMD12, DAGLB, EML4, NFE2L3, YAE1, LCMT2, LIFR, TMED4, TNFRSF21, KCNH5, SLC45A1, TMEM205, MSRB3, CFH, SCPEP1, SAE1, SEMA3A, HAUS2, PLEKHG2, NUP42, UBE2E3, TRAPPC10, UTP4, ABCC3, POLR2C, UTP23, KALRN, JAK1, OTX2, WWP2, ACP5, ABCF3, SLC22A17, GLIPR1, PLXNA1, TMT1B, NKX3-2, WNT5A, IFI35, PLSCR4, SLC2A3, GSTM3, TCIRG1, NSMCE2, ECH1, NPAS2, UXS1, MPZL3, CDK10, TNFAIP2, SLC12A8, NID1, RTN2, JCAD, TTC3, PNO1, PCDHGB4, SEMA3E, ADAMTS12, COL18A1, GABARAPL2, FGF1, MYO1D, NDUFB9, PSMD3, DCLK1, FOXA1, TRHDE, TMEM214, MYO15B, ALS2, PDGFB, PSMD8, MFN1, GCNT2, STXBP2, FLNA, VMP1, OS9, EGR1, SHKBP1, MAP3K14, DMPK, ADARB1, SNX13, TAF2, SNX9, CSRP1, EFEMP1, ADCK2, CTSL, OGDH, GLRB, ARHGEF17, PDGFA, ABCA7, FERMT1, CRACD, SPOCK1, MED10, GLCCI1, ZNF551, CYTH1, CEACAM1, INO80, LTBP2, WDR75, COL6A1, WNT5B, RMDN3, KLF9, NECTIN2, PRKAR2B, NOP10, IGFBP2, RPL15, NPC1, ETV4, CEMIP2, NOL6, CARD9, BAIAP2L1, APLN, GPRC5B, MME, MOXD1, RASA3, FAM149A, MANBA, SNED1, LFNG, ZNF737, C19orf12, DUSP6, GSTM2, CNBP, CTSC, UBE2S, GSS, INSYN2B, TBC1D10A, ATP8B3, COL10A1, FAM20C, H2AJ, ENY2, TIMP2, ZSCAN31, USP14, AQR, QSOX2, ZNF671, LRRC1, PNMA2, SERTAD2, DRC11, INHBA, LAYN, TNFRSF9, SNX8, ASPSCR1, PAK2, CAMK2B, DAB1, SACK1G, B3GNT3, SORBS2, PIM3, ITM2A, CCN3, MAPK13, CLSTN3, ARHGAP45, PSMC1, MEGF9, PRKAR1B, COL13A1, DNMBP, SORCS3, PDE9A, BEND5, KCNMA1, NGDN, AKR1B1, CLIP3, TFAP2A, MRPS12, PNKP, ZSCAN5A, TNFSF12, PSME2, RASSF3, TRPV2, ECE2, ST3GAL5, TPPP3, AUTS2, PGM5, AOX1, SUSD5, PLAU

Column: 12863_2022_1047_MOESM1_ESM.xlsx-Table_S4-Unnamed_1
Caption: After low-level processing of 24 EMP2-treated samples and control samples (Fig. **1**)  Additional file 1
Genes (5): VAT1L, PRSS33, SMIM10L2B, FCMR, EIF4EBP3

Column: 12863_2022_1047_MOESM1_ESM.xlsx-Table_S4-Unnamed_2
Caption: After low-level processing of 24 EMP2-treated samples and control samples (Fig. **1**)  Additional file 1
Genes (71): RINL, GUSB, TRIM22, SSPN, HLA-A, S100A16, MEGF9, NGF, ABCC3, PODXL2, CXCL8, CDH17, SPP1, TMEM151A, ZNF761, HNMT, IGFN1, TPCN1, EFEMP2, SLAMF7, SEPTIN11, TIMP3, RRM2B, ARHGEF40, ANOS1, TCTN1, TSPAN10, CDH2, ITGA7, SPEG, SYNC, FRMPD3, GBP2, SCARA3, FBXO25, PRSS12, WDR13, B3GLCT, DAB2, BMF, EPB41L3, PALLD, NR2F1, TPPP, FZD4, PDGFRB, ZNF845, FKBP11, OLFML2A, FBLN2, OAS3, PLPP4, AMPH, SLC38A2, BSG, LYNX1, DHRS7, NTN4, C3, BMP6, FMN2, GRID1, CALD1, IL20RB, ZFP82, PLXND1, SDC1, APLP1, NUPR1, RDH10, TLR6

Column: 12863_2022_1047_MOESM1_ESM.xlsx-Table_S5-Unnamed_2
Caption: After low-level processing of 24 EMP2-treated samples and control samples (Fig. **1**)  Additional file 1
Genes (57): KRT18, MAST1, ZNF385B, C7orf57, MAOB, PNMA8A, LRATD1, PCDHGC3, OLFML3, MAP2, HLA-B, MAMDC2, ADORA1, DPYSL3, ATP2B4, ECM1, SEZ6L2, ALK, KCNK12, STK17B, ZNF600, TRIM22, KRT7, TBC1D5, BCO1, FAM81A, GALNT16, EPHB1, NYNRIN, SAMD9L, VSTM2L, SRPX, QPRT, FGF13, CHD1L, ZNF717, LRP4, TMEM151A, HLA-A, OXTR, TSTD1, THSD1, GRIK4, PCDHB2, SCD, MAP3K8, ERAP2, IFI16, STC2, PTHLH, PNPLA4, PDZRN3, ABCF2, TMEFF2, SLC9A7, ZNF677, KCNB2

Column: 12863_2022_1047_MOESM1_ESM.xlsx-Table_S6-Unnamed_1; 12863_2022_1047_MOESM1_ESM.xlsx-Table_S6-Unnamed_8
Caption: After low-level processing of 24 EMP2-treated samples and control samples (Fig. **1**)  Additional file 1
Genes (31): RAB6B, PGF, DSC1, S100A4, PDE2A, SMAD6, ADAMTS16, ID4, EGF, IVL, KNL1, PIANP, RPP25, PAPPA, LAMC2, MTUS1, APOL3, PLBD1, SPTBN2, TNFSF15, DUSP2, TSPAN18, PLAT, SCX, DUSP9, TMC8, KIF6, TGM1, SNX10, CYTH4, SNCG

Column: 12863_2022_1047_MOESM1_ESM.xlsx-Table_S6-Unnamed_2
Caption: After low-level processing of 24 EMP2-treated samples and control samples (Fig. **1**)  Additional file 1
Genes (757): DNAJA4, HMGB2, TCTN2, GALNS, PTPRN2, KCTD15, CLIC6, MAPK13, CHST3, SYTL5, PRSS23, C1orf198, JAK1, PLCXD2, FOXL1, ZFP28, JPH1, DEAF1, TBC1D4, B3GAT1, CAVIN1, DNTTIP1, ANKRD30B, EPHA3, POPDC3, SESTD1, OLFM2, ANOS1, EVA1C, TPRN, ARMCX2, RPS27L, CTSK, EXD2, DDR2, B4GALNT4, SPP1, MAL2, TFPI2, NFASC, EML2, GRID1, ITM2C, BDH2, ECE1, EDIL3, HBEGF, CNRIP1, PTPRS, ZBTB47, CHD3, CALD1, C22orf23, NLRP1, MAFK, ARHGAP44, RIMS1, PDZD4, SGK1, ZNF641, TPBG, NTN4, NPAS2, CTHRC1, TMEM109, ERRFI1, IGFBP2, VSIR, ERBB4, LMBRD1, PTHLH, PTK7, UXS1, NPR2, SPOCK1, STEAP1, SEMA3A, GALNT6, SOCS3, DNALI1, CCDC85C, PSG4, PLAT, COL1A1, PNMA8A, PLAUR, DRC11, PCBP4, KCNE3, ZNF761, PLK2, SYNGR1, SDC3, MILR1, KRT80, TIPARP, PARD3B, DHRS7, LMO4, RARRES1, GSTM2, FAM149A, HDAC1, EPS8L2, COL4A3, C7orf57, ATG12, ZNF677, ITGBL1, SNTB1, PRKG1, BMP2, PCDHGB7, ADGRG6, CALHM2, C1QL1, FERMT1, ALAD, CARNS1, SLC17A9, DNAL4, CLMN, SLC2A10, SHC2, SH3KBP1, NT5DC2, OSBPL5, TRHDE, NALCN, PLEKHB1, CSRP1, RPL18A, ENPP1, SCARA3, MXRA8, ABCB5, ATP2B4, NUMBL, GUCY1B1, FGF13, ITIH5, LRG1, ADAMTSL3, LMOD1, SYT12, NCKAP5, BMF, NR6A1, GJC1, CAMK2A, SERTAD2, PCYT1A, PMAIP1, KAZN, THSD1, NLGN4Y, RPS4X, MYO15B, CYBA, TPPP3, FAP, CDH2, BMPER, MGAT5, LYNX1, TRO, PCDHB12, GNG4, THSD4, LMF2, RNF181, TOX, SYBU, LGALS3, LIMD2, RLBP1, IVL, LIFR, ZNF416, KRT18, ZNF550, KCNK5, DUSP16, CD82, CORO2B, CDIPT, PLA2G4C, LTBP2, LDOC1, ZNF43, GCLM, VSTM4, TLE2, VSTM2L, DMPK, MME, CTSB, REC8, SUSD5, CDH4, FLRT3, TXNDC16, IRS1, KANK2, ZNF717, SUSD4, ZNF880, MARCKS, EFNA5, KCNH5, NEXN, AMIGO2, EHBP1L1, TBX3, GSTM3, RARRES2, ANGPTL7, BLVRB, ERICH5, TPD52L1, RAB11FIP4, GPAT3, SYCE1L, GLCCI1, SNAPC1, STOML2, MOB3A, CTSD, HLA-A, SORBS2, KCNB2, NXPH4, NUDCD3, SDK1, MANSC1, IFITM3, KRT7, MOSPD1, SLC22A17, CCDC152, AP1S2, FITM2, CPNE3, TXN, BTBD19, CDH17, RAB33A, PYROXD1, NIPA1, AFDN, PCDHB2, UBL3, GALNT5, LAYN, SACK1G, IGDCC4, ROM1, COL10A1, SMR3B, QPRT, ARL4D, PICK1, PCDHGA11, BLTP3B, KRT8, EVL, EIF4B, SULF1, DSC1, CAMK2B, PTPN1, CNTN3, SLC22A3, EMP1, CARD9, TUSC1, SLC16A4, ADORA2B, PODNL1, USP2, SIRT7, RIDA, ALKAL2, HDAC7, TBC1D10A, TSC22D3, PTPRH, PCSK5, ARHGEF17, ZNF772, APOE, TMC3, ATP9A, SARDH, CCN2, C3, PARM1, SPINDOC, PLCL1, SLC23A2, ABCA3, NOP10, P2RX6, USP40, EFEMP1, B3GNT3, RHOJ, SEPTIN5, NQO2, SLC6A15, UNC5B, C5orf46, FGF12, RAP1GAP2, ADAMTS6, CST3, KLHL31, FLT3, TMEM178B, LPAR1, ZFP3, BCAM, MYO1E, KLK11, S100A16, SLC6A6, INTS1, LRRC1, HSPB8, PLSCR4, CDC6, DMKN, ABCA7, MYO1D, ARSI, NPC2, ARVCF, CHRDL1, TXNRD1, ELOVL2, TAX1BP1, ST3GAL1, ITM2A, GMDS, FZD4, EEF2, ARF6, PPM1M, TAPBPL, ABL2, IVD, ZNF600, OLFML3, ZNF671, NKX3-2, SNAP91, ZDHHC18, LRRC4B, DCLK1, PLAU, NOVA1, OSBPL1A, BDKRB1, SH2B3, SIM2, UBASH3B, ZNF345, SH3RF2, TMEFF2, STS, FOLR3, BFSP1, JUP, SEMA3E, IQGAP2, BZW2, MAP6, CDC42EP3, GPC3, FLRT2, MANBA, GARIN5A, IFI35, ZNF229, MFAP3L, TMEM145, TP63, NUP42, TPM4, GABARAPL2, PDGFB, TYR, TLR6, SPMIP1, ALDH4A1, CCM2, PIEZO2, CEACAM1, SCRN1, NMNAT2, WNT5A, MGP, ACSS3, IGFBP7, LCP1, GABRB3, SLC12A8, RAB11FIP1, AP5Z1, SLC44A3, ALS2, TRIM6, AP1AR, MMP9, OR51E2, ZNF415, PDE10A, FSCN1, TMEM37, SPHK1, DGKG, PPARG, NFKBIA, MYO5B, AIFM2, H2AJ, MPZL3, PCDHGB4, CFAP299, FRMD8, SSX2IP, DOK7, TNFAIP2, SLC7A8, ERVMER34-1, PTGES, FOXA1, WWC1, SNCG, DGUOK, AOX1, NHSL1, AGA, IL17RD, HEXIM1, TMEM164, B4GALNT1, MASP1, EFHD2, FRMPD4, LRATD2, ZNF765-ZNF761, AP1M2, TMEM184A, ULK2, FSTL3, MGMT, KANK1, OGFR, BCAS4, F3, TSPAN9, DHRS2, NPPB, PIANP, EPB41L4A, CACNA1D, C5, ADAMTS12, SFRP4, NAT10, CHFR, HEG1, TMEM273, ARHGDIB, ID4, LASP1, SLC29A2, WNT2B, IGFBP6, XPR1, CYB5R2, CREB3L1, DIRAS1, NREP, GPNMB, COL13A1, SLC41A2, PDPN, POMT1, EIF4G2, FIGNL1, CD274, TOX2, DKK3, BAIAP2L1, SLC4A3, ABLIM1, VPS39, NAXE, MAPK8IP2, TGM1, FZD8, ARHGAP45, BMP6, B3GAT3, DUSP22, ADGRA2, EHD4, PRDM16, SYNPO, SCPEP1, CLSTN3, ARHGEF3, GLB1, MFGE8, GRIK4, C5orf63, ETV4, KCNMA1, ABI1, TGM2, CRB2, PLEKHG2, MAP3K14, PRR16, CYSRT1, CRYAB, GCNT2, OXTR, TRIM47, SPINT1, GRM1, PAM, SERPINF1, SHF, SULF2, HELZ2, APLP1, DAGLB, PTGIS, LIMK2, G6PD, HEPH, PIK3R1, RASGRF1, WNT5B, SEMA3B, COL5A1, CCDC80, JPH2, PCDHGA10, CD70, EFEMP2, TTYH3, MYBL1, CHST7, OS9, FAM131B, RIN2, CTSF, DMAC1, RAP1GAP, PDZRN3, SOD2, SLC25A23, HSD17B2, PCDHGB1, KLF8, SH3GL2, GALNT13, PRCP, KCNMB4, RPRM, APPL2, ZFP82, DAAM2, KCNB1, BAHD1, ATP6V1B2, EVC, FSTL4, FPR3, EPHA5, NIBAN1, STK17B, GM2A, MYOZ2, CALB2, LRIG1, RRP8, CPPED1, SULT4A1, TGFBI, BEST3, SFXN5, CFH, LONRF2, TMED4, TWIST1, PCDHGB5, PLXDC2, CPED1, CBLB, NID2, PPIE, GHR, SLC49A3, EHBP1, EPDR1, SERPINB9, LYPD3, ASAP1, RPP25, IFITM1, CPNE7, CRACR2B, ANKRD1, LDLR, C1orf21, ANGPTL2, RNASET2, CD163L1, STIP1, PHETA2, TMEM151A, CCDC86, SCX, ZNF32, PMEPA1, ITM2B, SLC16A2, NT5DC3, COL4A1, KCP, CPE, CD109, SLC47A1, PADI3, CDH13, PNMA2, PANX2, POPDC1, RPL22, MYO7A, PCDHGA12, HFE, COASY, MEGF9, ERP29, ZBTB46, SLC29A4, NFIA, ALS2CL, CTSC, AXL, CAVIN2, PLXNA1, MAP4K2, GABARAPL1, ADARB1, STARD8, RIPK4, IL18, THSD7A, MFAP5, LGR4, JAG2, DAB2, BRAT1, THNSL2, ANO10, ELF3, SLC38A2, ADCY3, PRUNE2, MOB3B, AUTS2, SLC4A2, ELF4, SH3BP1, KMO, MYEOV, NENF, IL32, MMP14, PIGH, COL4A2, SERP2, WNK2, EIF2D, JCHAIN, CTNND2, POFUT1, PRAG1, AFAP1L2, IGF2BP2, KCNK2, NUDT11, OAS3, DMTN, PCDHAC2, SLC35F6, ZNF737, SPOCD1, UQCC1, TTC3, PXK, FOXO6, FTL, UNC13D, PTPRD, RGS11, GUSB, DNAJB1, SCARF2, SFMBT1, ZNF879, SERF2, EEIG1, ADGRE5, PNLIPRP3, ZNF843, STAG2, EIF4E3, FAM20C, CRY1, ADAMTSL4, MBNL2, GLYATL1, GPR153, SMTN, RGS7BP, NDRG4, ZCCHC24, EVI2A, RSU1, RFTN1, MID1, ZNF853, RBP1, SLC2A3, SLC2A9, CSF2, GPRC5C, LSR, PRRX1, NKAIN2, ZNF551, GLIPR1, COL9A2, JCAD, ZNF350, CDCP1, FMN2, ERAP2, TMEM139
